Gene lists read by software from the paper's tables and supplementary files (Rummagene). Names were converted to human gene symbols, whatever the organism studied; row order is not kept.

Genes (15): ALDH2, ANXA1, ANXA4, EEF1D, EIF3I, G6PD, HSP90B1, HSPA8, HSPD1, NUDC, PAK2, PGAM1, RUVBL1, RUVBL2, TPI1
Column: 1472-6750-11-78.nxml--Unnamed_1
Caption: in the identification of 58 differentially expressed proteins which are outlined in Additional File **1**  List of differentially expressed proteins that are common between cell line pairs A and B by comparing all 'Non-sustained Qp (NSQp)' samples to 'Sustained Qp (SQp)' samples at days 3, 7 and 10Gene NameAKR1B8ANXA1ANXA4EIF3IG6PDHSPA8HSP90B1HSPD1NUDCPGAM1RUVBL1ALDH2EEF1DRUVBL2PAK2TPI1

Paper: PMC3170212
